Paper: PMC8980087
Source: Rummagene, which extracts columns of genes from supplementary tables. Genes are given as human symbols even where the study used another organism, and not in the table's order.

Column: 41420_2022_938_MOESM2_ESM.docx-1-Symbol
Caption: Additionally, the significantly highly expressed genes in TCGA breast cancer were retrieved from the GEPIA**2**  supplementary files
Genes (39): MCM5, PAICS, BIRC5, MFAP2, FOXM1, HMGA1, MCM2, TROAP, MCM6, SPC24, CDCA3, HIRA, CDCA8, CTXN1, CHAF1B, SLC7A5, MCM4, PLK1, GTSE1, ASF1B, SAPCD2, PRR11, CDT1, VANGL1, HMMR, SBK1, PITX1, KIF11, CCNB1, MCM7, GINS2, PAQR4, MKI67, CHAF1A, CENPE, KIFC1, MCM3, PLEK2, KIF23
